Source: Rummagene, which extracts columns of genes from supplementary tables. Genes are given as human symbols even where the study used another organism, and not in the table's order.

Genes (45): STAT5B, CD7, IL17A, CD14, IRF5, FOXP3, STAT6, CD38, KIR2DS4, CD163, XCL1, HLA-DPB1, IL12RB2, CEACAM8, IL13, HLA-DRA, HLA-DQB1, STAT1, CCR8, IL27RA, CCR7, IL21, HLA-DPA1, CCR3, KIR2DL4, KIR2DL1, THBD, CD8B, CD79A, CD8A, STAT5A, CD68, MS4A4A, KIR2DL3, GATA3, IL2RA, KIR3DL1, VSIG4, CD19, KIR3DL2, STAT3, STAT4, TBX21, BCL6, CD86
Column: Table1.xlsx-Sheet1-Unnamed_1
Caption: Click here for additional data file

Paper: PMC9589218
